Paper: PMC11961546 (part 2 of 5)
Gene lists read by software from the paper's tables and supplementary files (Rummagene). Names were converted to human gene symbols, whatever the organism studied; row order is not kept.

Column: 11010_2024_5064_MOESM3_ESM.xlsx-Macrophage-Unnamed_0
Genes (2396): A2M AAK1 ABCA1 ABCC1 ABCC4 ABHD17B ABHD18 ABHD3 ABHD5 ABI1 ABL1 ABL2 ABR ABTB2 ACACA ACAP2 ACAT2 ACBD6 ACER3 ACOT9 ACP5 ACSL1 ACSL3 ACSL4 ACTB ACTG1 ACTR2 ACVR1 ACYP2 ADA ADAM17 ADAM28 ADAM32 ADAM8 ADAMDEC1 ADAMTS2 ADAP2 ADCY3 ADD3 ADGRE2 ADGRE5 ADGRG1 ADIPOR2 ADIRF ADK ADNP ADNP2 ADRM1 ADSS2 AEBP2 AFF1 AFF4 AFG2A AFTPH AGAP3 AGFG1 AGO3 AGPAT4 AGTPBP1 AHCYL2 AHI1 AHNAK AHR AKAP10 AKAP13 AKR1B1 AKT3 ALCAM ALDH1A2 ALG13 ALOX5 ALOX5AP ALPK1 ALPK3 AMBRA1 AMPD3 AMZ1 ANAPC11 ANK2 ANKH ANKHD1 ANKRD10 ANKRD11 ANKRD12 ANKRD17 ANKRD33B ANKRD44 ANKRD9 ANKS1A ANKUB1 ANO6 ANP32B ANP32E ANTXR2 ANXA2 ANXA6 AOAH AOPEP AP1B1 AP1G1 AP1S2 AP1S3 AP2M1 AP2S1 AP3B1 APBB1IP APH1A APLP2 APOC2 APP AQP9 ARAP2 ARB2A AREG ARF6 ARFGAP3 ARFGEF1 ARFGEF2 ARHGAP10 ARHGAP12 ARHGAP15 ARHGAP17 ARHGAP21 ARHGAP22 ARHGAP24 ARHGAP25 ARHGAP26 ARHGAP31 ARHGAP32 ARHGAP6 ARHGDIA ARHGDIB ARHGEF10L ARHGEF11 ARHGEF2 ARHGEF3 ARHGEF7 ARID1B ARID2 ARID3A ARID4B ARIH1 ARIH2 ARL15 ARL4C ARL6IP4 ARL8B ARLN ARMH3 ARMH4 ARPC1B ARPC2 ARPC3 ARPC4 ARPC5 ARPC5L ARRB1 ARRDC3 ARSB ARSG ASAP1 ASB3 ASCC1 ASCC3 ASH1L ASMTL ASTL ASXL1 ASXL2 ATAD2B ATF3 ATF5 ATF6 ATF7IP ATF7IP2 ATG10 ATG5 ATG7 ATP11A ATP11B ATP13A3 ATP1B3 ATP2B1 ATP2C1 ATP5F1A ATP5F1D ATP5F1E ATP5MC2 ATP5MC3 ATP5ME ATP5MF ATP5MJ ATP5PO ATP6AP1 ATP6AP2 ATP6V1A ATP6V1B2 ATP6V1C1 ATP6V1G1 ATP6V1H ATP8B4 ATP9B ATR ATRN ATXN1 ATXN2 ATXN7L1 AUH AUP1 AURKAIP1 AUTS2 AVL9 AXDND1 B3GLCT B3GNT2 B3GNT5 B3GNT7 B4GALT1 B4GALT5 BABAM2 BACH1 BAIAP2 BANP BASP1 BAZ1A BAZ2B BBLN BBS5 BBS9 BCAR3 BCAS3 BCKDK BCL11A BCL2 BCL2A1 BCL6 BCL7C BHLHE41 BICD1 BICRAL BID BIRC3 BIRC6 BLNK BLOC1S1 BLTP1 BLTP3B BLVRB BMPR2 BNC2 BNIP3 BORCS5 BRAF BRD10 BRWD3 BST2 BTAF1 BTBD7 BTBD9 BTK BTRC C19orf53 C1QA C1QB C2 C2CD5 C3 C5AR1 C9orf72 CAB39L CABLES1 CACNB4 CACUL1 CALM3 CALML3 CALR CAMK1D CAMK2D CAMKMT CANX CAP1 CAPN1 CAPNS1 CARD11 CARHSP1 CARMIL1 CASK CASP5 CBFA2T2 CBL CBLB CBR1 CCDC138 CCDC18 CCDC47 CCDC85B CCDC91 CCDC93 CCL18 CCL2 CCL20 CCL3 CCL4 CCND1 CCND3 CCNH CCNI CCNY CCNYL1 CCSER1 CD14 CD151 CD163L1 CD164 CD24 CD276 CD28 CD36 CD38 CD4 CD44 CD55 CD58 CD59 CD68 CD74 CD81 CD83 CD86 CD9 CD93 CDC14A CDC27 CDC42 CDC42EP3 CDC42SE2 CDCP1 CDH23 CDK1 CDK13 CDK14 CDK17 CDK19 CDK6 CDK8 CDKAL1 CDKL3 CDR2 CDYL CDYL2 CELF1 CELF2 CELF6 CENPF CENPP CENPX CEP128 CEP170 CEP192 CEP83 CERS6 CERT1 CFAP96 CFL1 CFLAR CGAS CHCHD1 CHCHD2 CHCHD3 CHD1 CHD2 CHD6 CHD9 CHI3L1 CHIC2 CHID1 CHKA CHLSN CHMP2A CHMP4B CHORDC1 CHST11 CHST15 CHST7 CHSY1 CHSY3 CIB1 CISD3 CITED2 CKLF CLASP1 CLASP2 CLCN6 CLDN7 CLEC16A CLEC2B CLEC4E CLEC5A CLIC1 CLIC2 CLIC4 CLIP2 CLTA CLTC CLU CMIP CMPK2 CMSS1 CMTM3 CMTM7 CNIH4 CNN2 CNNM2 CNOT2 CNOT4 CNST CNTLN COG5 COLEC12 COLGALT1 COMMD1 COMMD10 COP1 COPA COQ10B CORO1A CORO1C COTL1 COX4I1 COX6A1 COX6B1 COX6C COX8A COXFA4 COXFA4L3 CPA6 CPEB2 CPEB3 CPEB4 CPED1 CPM CPNE8 CPQ CRADD CREB1 CREBBP CREM CRTAP CRTC1 CRY1 CSF2RA CSF3R CSGALNACT1 CSGALNACT2 CSK CSNK1G1 CSRP1 CSTA CSTB CSTPP1 CTBP2 CTDNEP1 CTIF CTNNB1 CTNNBL1 CTSA CTSB CTSD CTSZ CTTNBP2 CUL1 CUL3 CUL4A CUL5 CUX1 CWC15 CWF19L2 CX3CR1 CXCL16 CXCL9 CXCR4 CYB5R4 CYBB CYP20A1 CYP27A1 CYP7B1 CYRIA CYRIB CYSTM1 CYTH1 CYTH3 DAB2 DAPK1 DAZAP2 DCAF6 DCP1A DCTN4 DDIT4 DDT DDX10 DDX24 DDX3X DDX60 DDX60L DEK DENND1A DENND1B DENND3 DENND4A DENND4C DENND5A DEPTOR DGKD DGKH DHDH DHRSX DHX34 DIAPH2 DIP2B DIPK1A DIS3L2 DISC1 DISP1 DLG1 DMXL1 DMXL2 DNAAF9 DNAH17 DNAJB1 DNAJB4 DNAJB6 DNAJC1 DNAJC3 DNHD1 DNM2 DNM3 DNMBP DNTTIP2 DOCK10 DOCK11 DOCK2 DOCK3 DOCK4 DOCK5 DOCK8 DOK2 DOP1B DOT1L DPH6 DPP7 DPYD DPYSL2 DRAM1 DRC8 DSC2 DSE DSP DSTN DTNA DTNB DTNBP1 DUSP10 DUSP16 DUSP3 DUT DYM DYNC1H1 DYNLL1 DYNLRB1 DYRK1A DYSF E2F3 ECHS1 ECM1 ECPAS EDEM1 EDF1 EEF1A1 EEF1B2 EEF1D EEF1G EEF2 EEFSEC EEIG2 EEPD1 EFCAB14 EFL1 EGLN1 EGR1 EHBP1 EHBP1L1 EHD1 EHMT1 EI24 EID1 EIF1 EIF2AK3 EIF2B3 EIF2S2 EIF3F EIF4A1 EIF4E EIF4EBP1 EIF4G3 EIF4H EIF5A EIF5B ELF1 ELF2 ELL2 ELMO1 ELOVL5 ELP4 EMB EMC10 EML4 ENG ENGASE ENO1 ENOX2 ENTPD1 EP300 EPAS1 EPB41 EPB41L2 EPB41L3 EPC1 EPC2 EPG5 EPRS1 EPSTI1 ERBIN ERC1 ERC2 ERCC8 EREG ERGIC1 ERI2 ERN1 ERO1A ERO1B ERP29 ESYT2 ETNK1 ETV6 EVA1B EVI5 EXOC4 EXOC6 EXOC6B EXT1 EYA3 EZH2 F13A1 FABP5 FAF1 FAM107B FAM117B FAM120B FAM135A FAM13A FAM13B FAM149A FAM151B FAM162A FAM168A FAM177B FAM193A FAM20A FAM20C FAM53B FAR2 FARS2 FASTK FBL FBXL14 FBXL17 FBXL20 FBXO11 FBXO28 FBXO34 FBXO42 FBXW11 FBXW7 FCGR1A FCGR2A FCGR2B FCGR3A FCGRT FCHO2 FCHSD2 FDFT1 FER FERMT3 FGD2 FGD4 FGD6 FGGY FGL2 FHAD1 FHIT FKBP15 FKBP5 FKBP8 FLI1 FLRT2 FLVCR2 FMN1 FMNL1 FMNL2 FMNL3 FN1 FNBP1 FNDC3A FNDC3B FNIP1 FNIP2 FOLR2 FOS FOSB FOXK2 FOXN3 FOXO1 FOXO3 FOXP1 FOXP2 FRMD4A FRMD4B FRRS1 FRS2 FRYL FTO FUBP1 FUCA1 FUS FUT8 FXR1 FXYD3 FXYD5 FYB1 FYN FYTTD1 G0S2 GAA GAB1 GAB2 GAB3 GABARAP GABPB1 GADD45B GADD45GIP1 GAK GAL3ST4 GALM GALNT10 GALNT2 GAPDH GAPVD1 GAREM1 GAS6 GAS7 GATAD2A GATAD2B GATM GBE1 GBF1 GCH1 GCLC GCNT1 GGA2 GIGYF2 GIPC2 GK GLA GLDN GLIPR1 GLIS3 GLMP GLS GMDS GMFG GNA12 GNA15 GNAI2 GNAQ GNAS GNB2 GNG10 GNG7 GOLIM4 GOLPH3 GPAA1 GPATCH2L GPATCH8 GPBP1 GPBP1L1 GPCPD1 GPD2 GPHN GPHRB GPI GPNMB GPR132 GPR137B GPR183 GPRIN3 GRAMD1B GRAMD4 GRK2 GRK3 GRK5 GRN GSAP GSK3B GSN GSTP1 GTF2IRD1 GUK1 GYPC GYS1 H1-10 H2AJ H2AZ1 H2AZ2 H2BC11 H2BC5 H3-3B HADHA HAMP HAUS6 HBEGF HBP1 HCK HDAC4 HDAC8 HDAC9 HDX HEBP2 HECA HECTD1 HECTD4 HELZ HERC1 HERC2 HERC4 HERC5 HERPUD1 HES1 HES4 HIBCH HINT1 HIP1 HIPK2 HIVEP1 HIVEP2 HIVEP3 HK1 HLA-DMA HLA-DMB HLA-DOA HLA-DPB1 HLA-DQA2 HLA-DQB1 HLA-DRA HLA-E HLCS HMBOX1 HMGA1 HMGB1 HMGB2 HMGN2 HMOX1 HNRNPA1 HNRNPA3 HNRNPC HNRNPF HNRNPK HNRNPR HOMER1 HRH2 HS3ST1 HSBP1 HSP90AB1 HSP90B1 HSPA1A HSPA1B HSPA1L HSPA5 HSPB1 HTRA1 HTT HUWE1 HYCC2 IARS1 ICOSLG IDH2 IER2 IER3 IER5 IER5L IFI44L IFI6 IFIH1 IFIT1 IFIT2 IFIT3 IFNAR2 IFNGR1 IFRD1 IGF1R IGF2BP2 IGF2R IGFBP2 IGFBP4 IGSF21 IKZF1 IL15 IL18 IL1B IL1R1 IL1R2 IL1RN IL6R IL6ST ILRUN IMMP2L INF2 INO80 INPP4A INPP5D INPPL1 INSR INTS6 INVS IPCEF1 IQGAP1 IQGAP2 IRAK2 IRAK3 IRF1 IRF2BP2 IRF8 ISG15 ISG20 ITCH ITFG1 ITFG2 ITGA4 ITGA5 ITGAV ITGAX ITGB1 ITGB2 ITGB5 ITGB8 ITPKB ITPR1 ITPR2 ITSN1 ITSN2 JAK1 JAK2 JAKMIP2 JARID2 JAZF1 JMJD1C JMY JUN KANSL1 KANSL1L KAT2B KAT6A KCMF1 KCNE1 KCNIP1 KCNK13 KCNMA1 KCNQ3 KDELR2 KDM2A KDM2B KDM4B KDM4C KDM6A KDM7A KHDC4 KHDRBS3 KIAA0825 KIAA1328 KIF13A KIF13B KIF16B KIF1B KIF2A KIFC3 KLF7 KLHL2 KLHL24 KLHL28 KLHL5 KLHL6 KMO KMT2C KMT2E KPNA2 KRT13 KRT14 KRT15 KRT16 KRT18 KRT19 KRT5 KRT6A KRT7 KRT8 KYNU L3MBTL4 LAMA2 LAMTOR1 LAMTOR4 LAPTM4A LAPTM5 LARGE1 LARP4 LARP4B LATS2 LCOR LCORL LCP2 LDHA LDLRAD3 LDLRAD4 LGALS1 LGALS3BP LGMN LHFPL2 LILRB2 LIMK2 LIMS1 LINC02798 LINGO1 LIPA LMAN1 LMBR1 LMNA LONRF3 LPCAT2 LPIN2 LPL LPP LPXN LRBA LRCH1 LRCH3 LRMDA LRP1 LRP10 LRRC23 LRRC25 LRRC58 LRRC8D LRRFIP2 LRRK1 LRRK2 LSM4 LSP1 LSS LTC4S LUC7L2 LY6D LYN LYPLA1 LYST LYVE1 LYZ M6PR MACF1 MAD1L1 MADD MAF MAF1 MAFB MAL2 MAML2 MAML3 MAMLD1 MAN1A1 MAN1C1 MAN2B1 MANBA MAP2K1 MAP2K5 MAP3K2 MAP3K20 MAP3K3 MAP3K5 MAP3K8 MAP4K3 MAP4K4 MAP4K5 MAPK10 MAPK14 MAPK6 MAPK8 MAPKAP1 MAPRE2 MARCKS MARCO MARK2 MARK3 MAST2 MAX MAZ MB21D2 MBD5 MBNL1 MBNL2 MBP MBTD1 MCF2L MCF2L2 MCL1 MCM7 MCOLN2 MCPH1 MCTP1 MCU MDK MDM2 ME2 MECP2 MED13 MED13L MED15 MED27 MEF2A MEF2C MEGF9 MEIKIN MELTF MERTK MESD METRNL METTL15 MFSD11 MGA MGAT1 MGAT5 MGLL MIB1 MICU1 MIF MITF MKI67 MKLN1 MLEC MLLT10 MMP14 MMP19 MMP7 MMP9 MOB1B MOB3B MOB4 MON2 MORC3 MPEG1 MPRIP MPZL1 MRAS MREG MRFAP1 MRO MRPL14 MRPL36 MRPL41 MRPL51 MRPL54 MRPL55 MRPS28 MRPS34 MRPS6 MRTFA MS4A7 MSI2 MSR1 MSRA MT-ATP6 MT-ATP8 MT-CO1 MT-CO2 MT-CO3 MT-CYB MT-ND1 MT-ND2 MT-ND3 MT-ND4 MT-ND4L MT-ND5 MT1E MT1G MT1H MT1M MT1X MT2A MTAP MTHFD1L MTHFS MTMR3 MTSS1 MVB12B MX1 MX2 MXD1 MYCBP2 MYH9 MYL6 MYLIP MYO1C MYO1E MYO9A MYO9B MYOF MZT2A MZT2B N4BP1 N4BP2L1 N4BP2L2 NAA16 NAA50 NAALADL2 NACA NAF1 NAGA NAMPT NAPA NAV2 NAV3 NBAS NBEA NBEAL1 NBL1 NBN NBPF19 NCEH1 NCK1 NCK2 NCOA1 NCOA2 NCOA3 NCOR1 NCOR2 NDRG1 NDUFAF2 NDUFB1 NDUFB10 NDUFB9 NDUFC2 NDUFS6 NEDD4L NEDD8 NEK1 NEK10 NEK11 NEK6 NEK7 NENF NEU1 NF1 NFAT5 NFATC1 NFATC2 NFATC3 NFE2L3 NFIA NFKB1 NHSL1 NINJ1 NIPBL NKG7 NLK NLRC5 NMB NME2 NME4 NOCT NOL10 NOP58 NOTCH2 NOTCH2NLC NPC1 NPHS1 NPL NPLOC4 NPTN NR1H3 NR2C2 NR3C1 NR4A1 NR4A2 NR6A1 NRDC NRF1 NRIP1 NRIP3 NRP1 NSA2 NSMAF NSMCE2 NT5C2 NT5C3A NUBPL NUCKS1 NUCLEOLIN NUDT1 NUMB NUP210L NUP62 NUP98 NUPR1 NXF1 OAS1 OASL OGDH OGFRL1 OGT OLR1 OOEP OPA1 OPN3 OSBPL1A OSBPL3 OSBPL8 OSBPL9 OST4 OTUD1 OTUD4 OXR1 OXSR1 P2RX7 P2RY12 P2RY13 P2RY8 P4HA1 P4HB PA2G4 PACS1 PACSIN2 PADI2 PAFAH1B1 PAG1 PAK1 PALD1 PALM2AKAP2 PAN3 PANK2 PAPSS2 PARP1 PARP14 PARP6 PARP8 PATL2 PBRM1 PBX3 PCBD1 PCBP1 PCCA PCED1B PCLAF PCNA PCNX1 PCNX2 PCSK5 PDAP1 PDCD5 PDCD6IP PDE3B PDE4A PDE4B PDE4C PDE4D PDE4DIP PDE7A PDE8A PDGFC PDHX PDIA4 PDIA6 PDK3 PDK4 PDLIM5 PDS5A PDSS1 PDSS2 PDXDC1 PEAK1 PEBP1 PELI1 PELI2 PER1 PER3 PERP PEX14 PFDN5 PFKFB3 PFKL PFN1 PGAM1 PGK1 PGS1 PHACTR4 PHF14 PHF20 PHF21A PHF8 PHIP PHLPP1 PI4K2A PI4KA PIAS1 PIAS2 PIBF1 PICALM PID1 PIGT PIK3AP1 PIK3C3 PIK3CB PIK3R5 PIK3R6 PIKFYVE PILRA PIP4K2A PIP5K1A PITPNA PITPNB PITPNC1 PKIB PKM PKN2 PKNOX1 PLA2G15 PLA2G4A PLA2G4C PLA2G7 PLAA PLAGL1 PLAU PLCB1 PLCG2 PLCL1 PLCL2 PLD1 PLEC PLEKHA2 PLEKHA5 PLEKHA6 PLEKHF2 PLEKHM2 PLIN2 PLOD1 PLP2 PLPP3 PLSCR1 PLSCR2 PLTP PLXDC2 PLXNB2 PLXND1 PMP22 PNLDC1 PNPLA8 POC1B POLA1 POLG2 POR POU2F1 POU2F2 PPARD PPARG PPDPF PPFIA1 PPIA PPIB PPM1H PPM1K PPM1L PPP1CA PPP1R12A PPP1R12B PPP1R13B PPP1R14B PPP1R15A PPP2R2A PPP2R3C PPP3CA PPP3CC PPP3R1 PPP4R2 PPP4R3A PPP6R2 PPP6R3 PPT1 PRAM1 PRDM2 PRDX1 PRDX2 PRDX5 PRELID1 PREX1 PRIM2 PRKAG2 PRKAR1A PRKCA PRKCB PRKCE PRKCH PRKD3 PRKN PRLR PRMT3 PRMT9 PRORP PRPF38B PRRC2B PRXL2A PSAP PSD3 PSEN1 PSMA7 PSMB1 PSMB6 PSMC4 PSMD2 PSME4 PSPC1 PSTPIP2 PTBP2 PTEN PTGES3 PTK2B PTMA PTMS PTPN1 PTPN12 PTPN2 PTPN9 PTPRA PTPRJ PTPRM PTTG1IP PTX3 PUM1 PUM2 PYCARD QKI QTMAN R3HCC1L R3HDM1 R3HDM2 RAB10 RAB12 RAB1A RAB1B RAB20 RAB2A RAB39A RAB3GAP1 RAB3GAP2 RAB5C RAB7A RAB8B RABEP1 RABGAP1 RABGAP1L RABGEF1 RAC1 RAC2 RACK1 RAD51B RALA RALBP1 RALGAPA1 RALGAPA2 RALY RAN RANBP1 RANBP2 RANBP9 RAP1A RAP1B RAP1GDS1 RAP2B RAPGEF1 RAPGEF2 RAPGEF6 RAPH1 RASA1 RASA3 RASAL2 RASGEF1B RASGRP3 RASSF2 RASSF3 RASSF4 RASSF8 RB1CC1 RBBP8 RBFOX2 RBKS RBM17 RBM3 RBM47 RBM6 RBM8A RBMS1 RBPJ RC3H1 RCN2 RCOR1 RCSD1 RDX REL RELB RER1 RERE REV3L REX1BD RFFL RFTN1 RFTN2 RFX2 RFX3 RFX7 RGCC RGL1 RGS1 RGS10 RGS12 RHBDF2 RHEB RHOA RHOB RHOC RHOG RHOH RHOQ RHOT1 RIC1 RICTOR RIGI RILPL2 RIN2 RIN3 RIPK1 RIPK2 RIPOR2 RIPOR3 RLF RNASE1 RNASE6 RND3 RNF111 RNF13 RNF130 RNF144B RNF150 RNF169 RNF185 RNF19A RNF19B RNF213 RNF216 RNF217 RNF38 RNGTT RNH1 RNPEPL1 RPL10 RPL10A RPL11 RPL12 RPL13 RPL13A RPL14 RPL15 RPL17 RPL18 RPL18A RPL19 RPL21 RPL22 RPL23 RPL24 RPL27 RPL27A RPL28 RPL29 RPL3 RPL30 RPL31 RPL32 RPL35 RPL35A RPL36 RPL36AL RPL37 RPL37A RPL38 RPL4 RPL41 RPL5 RPL6 RPL7 RPL7A RPL8 RPL9 RPLP0 RPLP1 RPLP2 RPN2 RPS11 RPS13 RPS14 RPS15 RPS15A RPS16 RPS17 RPS18 RPS2 RPS20 RPS21 RPS24 RPS25 RPS26 RPS27A RPS28 RPS29 RPS3 RPS3A RPS4X RPS5 RPS6 RPS6KA2 RPS6KA3 RPS6KC1 RPS8 RPSA RPTOR RREB1 RSAD2 RSRC1 RTN4 RTTN RUBCNL RUFY3 RUNX1 RUNX2 RUVBL2 RXRA RYBP RYR1 S100A10 S100A11 S100A14 S100A16 S100A2 S100A4 S100A6 S100A8 S100A9 S100B S100Z SAMD4A SAMD9L SAMSN1 SAMTOR SARNP SATB1 SAXO1 SBF2 SCAF4 SCAF8 SCAPER SCD SCFD1 SCFD2 SCIN SCLT1 SCMH1 SCO2 SCP2 SCUBE2 SDC1 SDC2 SDC3 SDCCAG8 SDF4 SDK1 SEC24A SEC31A SEC61G SECISBP2 SELENOH SELENON SELENOP SELENOW SEMA3C SEMA4A SEMA4D SEMA6B SENP5 SENP6 SEPTIN7 SEPTIN9 SERBP1 SERF2 SERINC5 SERPINE1 SERTAD2 SESN1 SESN3 SESTD1 SET SETD2 SETD5 SETDB2 SETX SF3B4 SF3B5 SFMBT2 SFN SGK3 SGMS1 SGPP2 SGTB SH3BGRL3 SH3BP5 SH3KBP1 SH3PXD2B SH3RF3 SHLD2 SHOC2 SHTN1 SIGLEC10 SIGLEC5 SIK2 SIK3 SIL1 SIPA1L1 SIPA1L2 SIPA1L3 SIVA1 SKAP2 SKI SLC10A1 SLC11A2 SLC12A6 SLC15A2 SLC15A3 SLC16A10 SLC16A3 SLC1A3 SLC20A1 SLC20A2 SLC22A23 SLC23A2 SLC25A13 SLC25A17 SLC25A25 SLC25A37 SLC25A39 SLC25A5 SLC27A4 SLC29A1 SLC2A1 SLC2A13 SLC2A9 SLC35D4 SLC36A1 SLC36A4 SLC38A2 SLC38A6 SLC38A9 SLC39A11 SLC39A4 SLC39A8 SLC41A2 SLC44A1 SLC45A4 SLC49A4 SLC60A2 SLC6A6 SLC6A8 SLC7A5 SLC8A1 SLC8B1 SLC9A8 SLC9A9 SLCO3A1 SLMAP SLX4IP SMAD2 SMAD3 SMAP2 SMCHD1 SMCO4 SMG6 SMIM3 SMIM30 SMURF1 SMURF2 SMYD3 SNAP23 SNAPC1 SND1 SNRPD2 SNTB1 SNX1 SNX10 SNX13 SNX17 SNX24 SNX27 SNX29 SNX6 SNX8 SNX9 SOAT1 SOCS6 SOD1 SOD2 SON SORCS2 SORL1 SOS1 SOS2 SOX4 SP100 SP110 SP140 SP3 SPAG9 SPATA13 SPATA6 SPATS2 SPATS2L SPDYA SPECC1 SPG11 SPIDR SPIN1 SPINT2 SPIRE1 SPMIP2 SPOPL SPP1 SPPL3 SPRED2 SPRR1B SPRR2A SPRR3 SPTAN1 SPTLC2 SQSTM1 SRGAP1 SRGAP2 SRGAP2B SRGAP2C SRGAP3 SRGN SRP14 SRP9 SRPK2 SRSF4 SRSF9 SSBP1 SSBP2 SSBP3 SSH2 SSR1 ST18 ST3GAL1 ST3GAL3 ST3GAL6 ST6GAL1 ST6GALNAC3 STAB1 STAG1 STAG2 STAM STARD13 STAT1 STAT2 STAT3 STAT4 STAT5B STAU2 STEAP1B STIM1 STING1 STIP1 STK10 STK24 STK3 STK4 STK40 STMN1 STRBP STRN3 STT3B STX11 STX18 STX3 STX5 STX7 STX8 STXBP5 SUCO SUFU SULT1A1 SUMF1 SUMO2 SUPT3H SUSD1 SUSD6 SYF2 SYK SYNDIG1 SYNGR2 SYPL1 SYT16 SYTL3 TAB2 TACC1 TACSTD2 TAF2 TAF4B TAGLN2 TANC1 TANC2 TANGO6 TANK TAOK3 TASOR2 TBC1D1 TBC1D14 TBC1D15 TBC1D16 TBC1D2 TBC1D22A TBC1D2B TBC1D5 TBC1D8 TBC1D9 TBCK TBK1 TBL1XR1 TBXAS1 TCF12 TCF4 TCF7L2 TDRD7 TEC TENM4 TENT2 TENT4A TESK2 TET2 TET3 TEX14 TEX2 TFCP2 TFDP1 TFDP2 TFEC TFPI TFRC TG TGFB1 TGFBI TGFBR1 TGOLN2 THADA THBD THRB TIAM1 TIAM2 TIMM10 TIMM13 TIMP1 TIMP2 TJP2 TK1 TKT TLE4 TLE5 TLK1 TLN1 TLN2 TLR1 TLR2 TMBIM6 TMC4 TMC6 TMCC1 TMED10 TMED9 TMEM109 TMEM117 TMEM119 TMEM131 TMEM131L TMEM135 TMEM14C TMEM156 TMEM163 TMEM165 TMEM181 TMEM258 TMEM38B TMEM41B TMEM51 TMPO TMPRSS9 TMSB4X TMT1A TMTC2 TNF TNFAIP3 TNFAIP6 TNFAIP8 TNFRSF10B TNFRSF10D TNFRSF1B TNFSF12 TNFSF13 TNFSF15 TNFSF8 TNIK TNIP1 TNKS TNPO1 TNPO3 TNRC6B TNS1 TNS3 TOGARAM1 TOM1 TOM1L2 TOMM7 TOP1 TOP2A TP53BP2 TPCN1 TPD52 TPI1 TPK1 TPM3 TPP1 TPRA1 TPRG1 TPST1 TPT1 TRA2A TRABD TRAF1 TRAF3 TRAK1 TRANK1 TRAPPC10 TRAPPC5 TRAPPC9 TREM1 TREM2 TRERF1 TRIM22 TRIM24 TRIM25 TRIM28 TRIM33 TRIM69 TRIO TRIP12 TRMT11 TRPC4AP TRPM2 TRPM7 TRPS1 TRRAP TSC22D2 TSC22D3 TSPAN14 TSPAN4 TSPO TSTD1 TTBK2 TTC17 TTC19 TTC27 TTC28 TTC7A TTC7B TTLL5 TTYH3 TUBA1B TUBA1C TUBB TUBB4B TUFM TULP2 TUT4 TUT7 TWF2 TXK TXNDC11 TXNDC17 TXNDC5 TXNIP TXNRD1 TYMS TYROBP TYW1 TYW1B UBA52 UBAC2 UBAP1 UBAP2 UBASH3B UBC UBE2D1 UBE2D3 UBE2E1 UBE2E2 UBE2E3 UBE2H UBE2K UBE2O UBE2R2 UBE2W UBE3A UBE3C UBE4B UBL3 UBR1 UBR2 UBR3 UBR4 UBR5 UBTD2 UBXN2B UCP2 UGGT2 ULK4 UMAD1 UQCRB UQCRH USF2 USP12 USP15 USP24 USP25 USP3 USP32 USP34 USP36 USP4 USP47 USP53 USP6NL USP9X USP9Y USPL1 UST UTRN UTY UVRAG VAC14 VAMP5 VAMP8 VAT1 VAV1 VAV2 VAV3 VEGFA VIM VKORC1 VMA21 VMO1 VOPP1 VPS13B VPS13D VPS35 VPS35L VPS37B VPS50 VPS53 VPS54 VPS8 VRK2 VSIG4 VTI1A VTI1B VWA8 WAC WARS1 WASL WBP2 WDFY1 WDFY2 WDFY3 WDFY4 WDPCP WDR20 WDR26 WDR33 WDR37 WDR7 WDR70 WHRN WIPF1 WIPF3 WNT2B WNT5B WTAP WWOX WWP2 XKR6 XPO6 XPR1 XRCC4 XRN1 XYLT1 YAF2 YBX1 YTHDF3 YWHAB YWHAH ZBTB1 ZBTB16 ZBTB20 ZBTB35 ZBTB43 ZC3H12C ZC3H18 ZC3HAV1 ZCCHC14 ZCCHC2 ZCCHC7 ZCRB1 ZCWPW2 ZDHHC14 ZDHHC20 ZDHHC21 ZEB1 ZEB2 ZFAND2A ZFAND3 ZFAND6 ZFAT ZFC3H1 ZFHX3 ZFP36L1 ZFR ZFX ZFY ZFYVE26 ZFYVE28 ZHX2 ZMAT3 ZMIZ1 ZMYM2 ZMYM4 ZNF124 ZNF143 ZNF148 ZNF267 ZNF277 ZNF407 ZNF438 ZNF516 ZNF609 ZNF638 ZNF644 ZNF652 ZNF710 ZNF750 ZNF804A ZNF83 ZNF846 ZNFX1 ZNRF2 ZSWIM6 ZXDC ZYX ZZEF1

Column: 11010_2024_5064_MOESM5_ESM.xlsx-Sheet1-Unnamed_6
Genes (1914): A2M A2ML1 AAK1 ABCA1 ABHD3 ABL1 ABLIM1 ABTB2 ACAP2 ACAT2 ACER3 ACIN1 ACOT7 ACSL1 ACSL4 ACTB ACTG1 ACTN1 ACTN4 ACTR2 ADAM9 ADAMTS17 ADAR ADD1 ADD3 ADGRE2 ADGRE5 ADGRF1 ADIRF ADK ADSS2 AFDN AFF1 AFF4 AFG3L2 AGPAT4 AGR2 AGTPBP1 AHCYL2 AHI1 AHNAK2 AHR AIF1 AIM2 AK3 AKAP13 AKAP9 ALCAM ALDH1A2 ALOX15B ALOX5 ALOX5AP ALPK1 AMBRA1 AMOTL1 ANGPTL4 ANK3 ANKHD1 ANKIB1 ANKRD11 ANKRD12 ANKRD17 ANKRD44 ANLN ANP32A ANP32B ANP32E ANTXR2 ANXA1 ANXA11 ANXA2 ANXA5 AOAH AOPEP AP2B1 AP3B1 AP3D1 APBB1IP APCDD1 APLP2 APOC1 APOE APOL1 APOL6 APP AQP9 AR ARAP1 ARB2A AREG ARFIP1 ARGLU1 ARHGAP15 ARHGAP26 ARHGAP27 ARHGAP32 ARHGAP5 ARHGDIB ARHGEF12 ARHGEF37 ARHGEF4 ARID1B ARID4A ARID4B ARIH1 ARL13B ARL4C ARL6IP1 ARLN ARPC2 ARRB2 ASAP1 ASCC3 ASH1L ASPM ATAD2 ATAD5 ATF4 ATF6 ATF7IP ATF7IP2 ATG14 ATG3 ATG7 ATOX1 ATP11B ATP1A1 ATP1B1 ATP2B1 ATP2B4 ATP2C1 ATP5ME ATP5MJ ATP5PD ATP6V1B2 ATRX ATXN1 B2M B3GNT5 B4GALNT3 B4GALT1 B4GALT5 BABAM2 BACH1 BAIAP2L1 BANP BASP1 BAZ1A BAZ1B BAZ2B BCAS3 BCAT1 BCL11B BCL2A1 BCL2L12 BCL6 BCLAF1 BDP1 BICD2 BIRC5 BIRC6 BLVRB BMAL2 BMP2K BMPR2 BNIP3 BNIP3L BOD1L1 BPTF BRAF BRCA2 BRD10 BRI3 BST2 BTBD9 BTG1 BTG3 BZW1 C11orf58 C12orf75 C19orf33 C1QA C1QB C1QC C1R C1S C1orf56 C3 C5AR1 C6orf62 C9orf72 CA12 CA2 CAB39 CACNA2D3 CALD1 CALM1 CALM2 CALM3 CALML3 CALML5 CAMK1D CAMK2D CAMK2N1 CAMSAP2 CANX CAP1 CAPG CAPN14 CAPN2 CARHSP1 CARMIL1 CASK CASP14 CAST CAV1 CAV2 CAVIN1 CAVIN3 CBLB CBR1 CBX1 CBX3 CBX5 CCAR1 CCDC146 CCDC80 CCDC88A CCDC91 CCL18 CCL20 CCL3 CCL4 CCL5 CCM2 CCNA2 CCNB1 CCNB2 CCND3 CCNH CCNYL1 CCT5 CD14 CD151 CD163 CD24 CD44 CD48 CD52 CD53 CD55 CD59 CD68 CD74 CD83 CD9 CD99 CDC20 CDC25B CDC42BPA CDC42BPB CDC42EP3 CDC42SE2 CDCP1 CDH1 CDH13 CDH3 CDK1 CDK14 CDK19 CDK5RAP2 CDK6 CDKAL1 CDKN3 CDR2 CEACAM5 CEBPB CEBPZ CECR2 CELF2 CENPE CENPF CENPP CENPU CENPW CENPX CEP290 CEP295 CEP350 CEP55 CEP78 CERS6 CFAP97 CFLAR CGAS CHD1 CHD2 CHD9 CHLSN CHST11 CHST15 CKAP2 CKAP2L CKAP4 CKAP5 CKLF CKS1B CLASP1 CLCA2 CLDN1 CLDN4 CLEC2B CLIC3 CLIC4 CLIP1 CLSPN CLSTN1 CLU CMIP CMSS1 CMTM6 CNFN CNN2 CNN3 CNOT9 CNTLN CNTRL COBLL1 COG5 COL17A1 COL5A2 COP1 COPS9 CORO1A COTL1 COX7C COXFA4L2 COXFA4L3 CPD CPEB3 CPEB4 CPQ CPSF2 CRABP2 CREBBP CREBRF CREM CRIM1 CRIP2 CRISPLD2 CROT CRYBG1 CSF2RB CSF3R CSGALNACT2 CSNK1A1 CSNK2A1 CST3 CSTB CTBP2 CTDSPL CTNNA1 CTNNAL1 CTNNB1 CTR9 CTSB CTSC CTSD CTSL CTSS CTSZ CUL3 CUX1 CWC15 CWC22 CWF19L2 CXCL1 CXCL14 CXCL16 CXCL2 CXCL8 CXCR4 CYB5R4 CYBA CYBB CYLD CYRIA CYRIB CYSTM1 CYTIP DAAM1 DAPK1 DAPL1 DAPP1 DARS1 DAZAP2 DBF4 DBI DCAF10 DCN DDX17 DDX18 DDX21 DDX24 DDX39A DDX3X DDX3Y DDX46 DDX50 DDX52 DDX60 DDX60L DEGS1 DEK DENND1B DENND2B DENND2C DENND4A DENND5A DENR DHRS7 DHRS9 DHX29 DHX34 DHX36 DIAPH1 DIAPH3 DICER1 DIP2B DKC1 DLG1 DLGAP5 DMKN DMXL2 DNAJB6 DNAJC15 DNAJC2 DNAJC8 DNM1L DNM2 DNMT1 DOCK1 DOCK4 DOCK5 DOCK8 DPYD DSC2 DSC3 DSE DSG1 DSG2 DSG3 DSP DST DSTN DTX3L DTYMK DUSP1 DUSP10 DUSP6 DUT DYNC1H1 DYNC1I2 DYRK1A DYSF ECE1 ECM1 ECPAS ECT2 EEA1 EFHD2 EFNB1 EGFR EGLN3 EHBP1 EHD1 EHD2 EHF EHMT1 EIF1AY EIF2AK2 EIF2B3 EIF2S2 EIF3A EIF3B EIF3J EIF4E2 EIF4G2 EIF4G3 EIF5B ELF1 ELF2 ELF3 ELL ELL2 ELMO1 ELOVL5 EML4 EMP1 EMP3 ENAH ENO1 EP300 EPAS1 EPB41L5 EPGN EPHA2 EPRS1 EPS8L1 EPSTI1 ERAP2 ERBIN ERC1 ERN1 ERO1A ERO1B ERRFI1 ESCO2 ESF1 ETF1 ETV6 EVI2B EXOC4 EXOC5 EXOC6B EXT1 EYA2 EYA3 EZH2 F3 FABP6 FAF1 FAM107B FAM111B FAM117A FAM120A FAM177A1 FAM3C FARSB FAT1 FBLIM1 FBXL17 FBXL5 FBXO11 FBXO32 FBXW10B FBXW7 FCER1G FCF1 FCGR2A FCGR3A FCGRT FER FERMT1 FGD4 FGD6 FGFBP1 FGR FHIP1A FHIT FKBP5 FLNA FLNB FLOT1 FLOT2 FMNL1 FMNL2 FN1 FNBP1 FNDC3A FNDC3B FNIP1 FNIP2 FOS FOSB FOXN3 FOXO3 FOXP1 FOXP2 FPR1 FRG1 FRMD4A FRMD4B FRYL FSCN1 FTH1 FTL FUT3 FXYD3 FYB1 G0S2 GAB2 GABARAP GALNT1 GALNT14 GALNT6 GAN GAPDH GARS1 GBF1 GBP1 GBP2 GBP5 GCA GCC2 GGCT GGH GIGYF2 GINS2 GJA1 GJB2 GJB5 GJB6 GK GLCCI1 GLI3 GLIPR1 GLO1 GLRX GLTP GLUL GM2A GMDS GMFG GMNN GNA13 GNAI2 GNAQ GNG10 GNGT1 GNL3 GNL3L GOLGA2 GOLGA4 GOLGB1 GOLIM4 GPATCH11 GPATCH4 GPATCH8 GPBP1 GPC1 GPC6 GPCPD1 GPD2 GPHN GPI GPNMB GPRC5A GPSM2 GPSM3 GPX1 GRHL1 GRHL2 GSK3B GSN GSTM3 GTF2F2 GTSE1 H1-0 H1-1 H1-10 H1-2 H1-3 H1-4 H1-5 H2AC6 H2AZ1 H2AZ2 H2BC9 H3-3B H4C3 HADHA HAS2 HAS3 HAT1 HBA1 HBA2 HCAR2 HCK HCLS1 HCST HDAC4 HDGF HDGFL3 HDLBP HEBP2 HECA HEG1 HERC4 HERC6 HIBCH HIF1A HILPDA HIP1 HIVEP2 HIVEP3 HK2 HLA-A HLA-B HLA-C HLA-DMA HLA-DPA1 HLA-DPB1 HLA-DQA1 HLA-DQB1 HLA-DRA HLA-DRB1 HLA-E HLA-F HMGB1 HMGB2 HMGN2 HMGXB4 HMMR HMOX1 HMOX2 HNRNPA2B1 HNRNPA3 HNRNPC HNRNPD HNRNPH1 HNRNPH3 HNRNPK HNRNPM HNRNPUL1 HOPX HP1BP3 HPCAL1 HPGD HRAS HSP90B1 HSPA1A HSPA1B HSPA4 HSPA4L HSPA6 HSPA9 HSPH1 HTRA1 HYCC1 HYCC2 IARS1 ICAM1 ID2 IER3 IFI16 IFI27 IFI27L2 IFI30 IFI35 IFI44 IFI44L IFI6 IFIH1 IFIT1 IFIT2 IFIT3 IFITM2 IFITM3 IFNGR1 IFNGR2 IFRD1 IGF1R IGF2BP3 IGF2R IGFBP2 IGFBP3 IGFBP6 IGFBP7 IGSF3 IGSF6 IK IL10RA IL15 IL17RA IL18 IL1B IL1R1 IL1R2 IL1RAPL1 IL1RN IL20RB ILF3 IMMP2L IMMT IMPA2 INHBA INPP1 INPP4B INTS12 INTS6 IQGAP1 IRAK2 IRAK3 IRF1 IRS2 ISG15 ISG20 ISG20L2 ITFG2 ITGA2 ITGA3 ITGA6 ITGAV ITGAX ITGB1 ITGB2 ITGB4 ITGB8 ITPR2 ITSN2 IVL IVNS1ABP IWS1 JADE2 JAG1 JARID2 JMJD1C JUP KANK1 KARS1 KATNBL1 KAZN KCMF1 KCNMA1 KCTD1 KCTD12 KDM4B KDM6B KIAA1143 KIAA1217 KIF13A KIF16B KIF1B KIF20B KIF2A KIF5B KIFAP3 KLF13 KLK10 KLK5 KMT2C KMT2E KNL1 KNOP1 KPNA2 KPNA3 KPNB1 KRCC1 KREMEN1 KRT13 KRT14 KRT15 KRT16 KRT17 KRT19 KRT6A KRT6B KRT6C KRT7 KRTDAP KTN1 KYNU LAIR1 LAMA3 LAMB1 LAMB3 LAMC2 LAP3 LAPTM5 LARGE1 LARP1 LARP4B LARP7 LARS1 LATS2 LCN2 LCP1 LCP2 LDHA LDHB LDLR LEO1 LGALS1 LGALS3 LGALS3BP LGALS7 LGALSL LGMN LILRB3 LIMA1 LIMK1 LIMK2 LIMS1 LIPA LITAF LMBR1 LMNA LMO7 LPAR3 LPAR6 LPP LRBA LRG1 LRMDA LRRC23 LRRFIP1 LRRK2 LSM2 LSM3 LSM4 LSM5 LST1 LTB4R LTBP1 LUC7L3 LUZP1 LY6D LY96 LYAR LYN LYPD3 LYST LYZ MACC1 MACF1 MACROH2A1 MAD2L1 MAF MAGEA4 MAGI1 MAGI3 MAL MAL2 MALL MAML2 MAML3 MAN1A1 MAP2K1 MAP2K3 MAP3K2 MAP3K20 MAP3K5 MAP3K8 MAP4 MAP4K4 MAP7D1 MAP7D3 MAPK10 MAPK14 MAPK1IP1L MAPK6 MAPK8 MAPKAP1 MARCHF7 MARCKS MARK3 MAST4 MBD2 MBD5 MBNL1 MBNL2 MBOAT2 MBOAT7 MBP MCC MCF2L2 MCFD2 MCM3 MCM4 MCM7 MCTP1 MCTP2 MCU MCUB MDK ME1 MED13 MED13L MED4 MEF2A MEF2C MEF2D MEGF9 MEIS1 MELK METAP2 METRNL METTL8 MFF MIB1 MICALL1 MID1 MIER1 MIF MIS18BP1 MITD1 MKI67 MKLN1 MKNK2 MMP1 MNAT1 MNDA MOB3A MORC4 MPHOSPH10 MPHOSPH6 MPHOSPH8 MREG MRPL1 MRPL51 MRPS18B MRPS35 MRPS5 MS4A6A MS4A7 MSMO1 MSN MSR1 MT-ATP6 MT-ATP8 MT-CO1 MT-ND4L MT-ND5 MT1E MT1X MT2A MTHFD1 MTHFS MTIF2 MTIF3 MTSS1 MTUS1 MUC1 MUC22 MX1 MX2 MXD1 MYBL2 MYCBP2 MYH10 MYH9 MYL12A MYO10 MYO1B MYO1C MYO1D MYO1E MYO1F MYO5A MYO5B MYO6 MYO9B MYOF N4BP1 N4BP2L2 NAA15 NAA35 NAALADL2 NAB1 NABP1 NAMPT NAP1L4 NARS1 NASP NAT10 NAV1 NCAM2 NCAPG NCF1 NCF2 NCKAP5 NCOA1 NCOA2 NCOA3 NCOA7 NCOR1 NDFIP2 NDRG1 NDUFA3 NDUFA6 NDUFAF2 NDUFB1 NDUFB6 NDUFV3 NEDD4L NEDD9 NEFL NELL2 NET1 NEXN NF1 NFAT5 NFATC3 NFE2L2 NFE2L3 NFIA NFIB NFKB1 NFKBIA NFKBIZ NFX1 NHSL1 NIBAN1 NIBAN2 NICOL1 NIFK NIN NINJ1 NIPBL NMI NMT1 NMU NOC3L NOCT NOL10 NOL8 NOLC1 NOP56 NOP58 NPC2 NPEPPS NPL NR3C1 NR6A1 NREP NRG1 NRIP1 NSA2 NSD1 NSG1 NSMCE2 NSRP1 NUB1 NUCKS1 NUCLEOLIN NUDCD3 NUF2 NUMB NUP210L NUPR1 NUSAP1 NXN OAS2 OAS3 OGDH OOEP OPA1 OPTN ORC2 OSBPL1A OSBPL8 OSTF1 P4HA1 PABPC1 PABPC3 PACSIN2 PAG1 PAK1 PALLD PALMD PARD3 PARP12 PARP14 PARP8 PARP9 PATJ PBK PBRM1 PBX1 PBX3 PCDH11X PCDH7 PCLAF PCNA PCNX1 PCNX2 PCNX4 PCYT1A PDAP1 PDCD11 PDE4B PDE4C PDGFA PDIA3 PDLIM5 PDPN PDS5A PDS5B PDZK1IP1 PECAM1 PELI1 PEPD PFDN1 PFKFB3 PGBD5 PGK1 PHACTR1 PHACTR2 PHAX PHC2 PHF11 PHF14 PHF21A PHLDA1 PHLDB2 PHLPP1 PHPT1 PI3 PICALM PIK3AP1 PIK3CB PIK3R3 PIK3R5 PILRA PIM1 PITPNA PITPNB PKM PKP1 PKP3 PKP4 PLAAT4 PLAT PLAU PLAUR PLD1 PLEC PLEK PLEK2 PLEKHA4 PLEKHA5 PLEKHA7 PLIN2 PLK2 PLS3 PLSCR1 PLXDC2 PLXNA2 PLXNC1 PML PNRC1 POLE3 POLK POLR2L POU2F2 PPDPF PPIF PPL PPP1CB PPP1R12A PPP1R13B PPP1R18 PPP2R2C PPP2R3A PPP2R5C PPP2R5E PPP3CA PPP3R1 PPP4R3B PPP6R3 PRC1 PRDM1 PREX1 PRKAR1B PRKCA PRKCB PRKCE PRKCH PRKDC PRKRIP1 PRMT2 PRNP PROS1 PRP4K PRPF4 PRPF40A PRRC2B PRRC2C PRSS22 PRSS27 PRSS3 PSAP PSD3 PSEN1 PSIP1 PSMB9 PSMD1 PSME1 PSME3IP1 PSME4 PTAFR PTBP3 PTEN PTGFRN PTGS2 PTHLH PTK2 PTMA PTOV1 PTPN12 PTPN13 PTPN4 PTPRC PTPRD PTPRE PTPRJ PTPRK PTPRZ1 PTTG1 PUM2 PUM3 PURB PWP1 PYCARD QARS1 QKI QSER1 QSOX1 R3HDM1 RAB11FIP1 RAB1A RAB26 RAB27B RAB31 RAB3GAP1 RAB4B RAB7A RAB8B RABEP1 RABGAP1 RABGAP1L RABGEF1 RABL6 RAC1 RAC2 RAD21 RAD51AP1 RAD51B RAI14 RALB RALBP1 RALGAPA2 RAN RANBP1 RANGAP1 RAP1A RAPGEF1 RAPGEF5 RARS1 RASAL2 RASSF2 RB1 RB1CC1 RBBP6 RBBP8 RBFOX2 RBM25 RBM28 RBM3 RBM39 RBM42 RBM47 RBM8A RBMS1 RBMX RBPJ RC3H1 RCOR1 RDH10 RDX RECQL RERE RESF1 REST REV3L REXO4 RFC1 RFC4 RGS1 RGS10 RGS2 RHCG RHEX RHOA RHOG RICTOR RIF1 RIGI RILPL2 RIMS2 RIOK3 RIPOR2 RLF RNASE1 RNF13 RNF130 RNF144B RNF145 RNF149 RNF19B RNF213 RNF24 ROBO1 ROCK1 ROCK2 ROMO1 RPA3 RPF2 RPL10A RPL23 RPL31 RPL37A RPLP2 RPS18 RPS20 RPS27 RPS29 RPS4Y1 RPS6 RRBP1 RRM1 RRM2 RSAD2 RSF1 RSL1D1 RSRC1 RSU1 RTF1 RTKN2 RTN4 RWDD1 RXRA RYBP RYR3 S100A10 S100A11 S100A12 S100A2 S100A4 S100A7 S100A9 S100P SACK1A SACK1B SAMD12 SAMD9 SAMD9L SAMHD1 SAMSN1 SARS1 SAT1 SBF2 SCAF11 SCAPER SCEL SCLT1 SCRN1 SDAD1 SDC4 SDCBP SDK1 SEC14L1 SEC61G SEC63 SECISBP2 SELENOP SEMA3C SEMA4D SENP5 SENP6 SEPTIN10 SEPTIN2 SEPTIN7 SEPTIN9 SERBP1 SERINC5 SERPINA1 SERPINB1 SERPINB13 SERPINB2 SERPINB3 SERPINB4 SERPINB9 SERPINE1 SERPINE2 SERPING1 SESN3 SET SETD2 SETD5 SETX SF3B1 SF3B2 SFN SFPQ SFRP1 SFT2D2 SFXN1 SGK1 SGMS1 SGMS2 SGO1 SGO2 SH3BGRL SH3BGRL3 SH3KBP1 SH3PXD2A SH3RF2 SHOC2 SHTN1 SIGMAR1 SIK3 SIPA1L1 SKA2 SKAP2 SKIC3 SKIL SLA SLC11A1 SLC12A2 SLC12A6 SLC16A1 SLC16A10 SLC16A3 SLC1A3 SLC20A2 SLC25A37 SLC25A5 SLC25A6 SLC2A1 SLC2A3 SLC38A1 SLC39A11 SLC39A6 SLC43A2 SLC44A1 SLC45A4 SLC4A7 SLC6A6 SLC6A8 SLC7A1 SLC7A5 SLC8A1 SLCO3A1 SLFN5 SLIRP SLK SLMAP SLPI SLTM SLURP2 SMAD5 SMAP2 SMARCA2 SMARCA4 SMARCA5 SMARCC1 SMC2 SMC3 SMC4 SMC5 SMC6 SMCHD1 SMG1 SMTN SMURF1 SMYD3 SNAP23 SND1 SNRNP27 SNRPB2 SNRPG SNW1 SNX10 SNX31 SOCS4 SOD2 SON SORBS1 SORL1 SOS1 SP100 SP110 SP140L SPAG9 SPARC SPATS2L SPDL1 SPEN SPI1 SPIDR SPINK5 SPINK6 SPP1 SPPL3 SPRED2 SPRR1B SPRR2A SPRR2D SPRR3 SPSB1 SPTBN1 SQLE SQSTM1 SRD5A1 SREK1 SREK1IP1 SRFBP1 SRGN SRP72 SRPK2 SRRM1 SRSF11 SSH2 SSRP1 STAG1 STAG2 STAT1 STAT3 STAU2 STEAP4 STK10 STK17A STK17B STK3 STK4 STK40 STMN1 STOM STON2 STRBP STX11 STX3 STXBP5 SUCLG1 SULF2 SULT2B1 SUPT16H SURF6 SUSD6 SVIL SWAP70 SYAP1 SYK SYNE2 TAB2 TACSTD2 TAF13 TAF1B TAF4B TAGAP TAGLN2 TANC1 TANC2 TANK TAOK1 TAOK3 TAP1 TAPBP TARS1 TBC1D22A TBC1D4 TBC1D5 TBC1D8 TBCA TBL1X TBL1XR1 TBXAS1 TCEAL4 TCEAL9 TCERG1 TCF12 TCF4 TCF7L2 TCOF1 TECPR2 TENM2 TENT5A TES TESK2 TET2 TET3 TEX10 TEX14 TFCP2L1 TFEC TFPI2 TFRC TGFA TGFB1 TGFBI TGM1 TGOLN2 TGS1 THBD THOC2 THOC7 THRAP3 THSD4 THUMPD2 THUMPD3 TIMM44 TIMP1 TIMP2 TINAGL1 TJP1 TK1 TLE4 TLE5 TLK1 TLN1 TLR2 TM4SF1 TMA16 TMCC1 TMCC3 TMEM106C TMEM117 TMEM131 TMEM154 TMEM260 TMEM265 TMEM40 TMF1 TMIGD3 TMOD3 TMPO TMPRSS11A TMPRSS11B TMPRSS11D TMPRSS11E TMPRSS2 TMPRSS4 TMSB10 TMSB4X TMTC2 TMTC3 TNC TNFAIP2 TNFAIP3 TNFAIP6 TNFRSF1B TNFRSF21 TNFSF10 TNFSF13B TNIP1 TNNT1 TNRC6A TNRC6B TNS4 TOM1 TOMM40 TOP1 TOP2A TOPORS TP63 TPM1 TPM2 TPM3 TPM4 TPP2 TPR TPST1 TPT1 TPX2 TRABD2A TRAF3 TRAK1 TRAPPC9 TREM1 TREM2 TRIM14 TRIM22 TRIM44 TRIM56 TRIO TRIP11 TRIP12 TRIP13 TRPS1 TSC22D3 TSHZ2 TSPAN1 TTC1 TTC9 TTK TUBA1B TUBA1C TUBA4A TUBB TUBB6 TULP2 TUT7 TXNIP TXNRD1 TYMP TYMS TYROBP U2SURP UACA UBAC1 UBAP1 UBAP2 UBE2B UBE2C UBE2E2 UBE2H UBE2K UBE2L6 UBE2Q2 UBE2R2 UBE2T UBE3C UBR3 UBR5 UBXN2A UBXN2B UBXN4 UGCG UGP2 UIMC1 UPF2 UPP1 UQCRC1 UQCRHL UQCRQ USP1 USP15 USP16 USP3 USP32 USP34 USP47 USP53 USP6NL USP8 USP9Y USPL1 UTP11 UTRN VAMP5 VARS1 VASP VAV1 VAV3 VCP VDAC1 VEGFA VIM VOPP1 VPS13A VPS13B VPS13C VPS36 VRK2 VSIG4 VSIR VSNL1 VTI1A WAC WARS1 WASHC4 WBP4 WDFY2 WDFY3 WDHD1 WDR1 WDR37 WDR43 WDR75 WDR82 WIPF1 WNK1 WSB1 WTAP XAF1 XIAP XPO6 XRCC1 XRCC4 XRCC5 XRN2 YARS1 YES1 YLPM1 YWHAE YWHAG ZBTB20 ZBTB7A ZC3H13 ZC3H14 ZC3H15 ZC3H3 ZC3H8 ZC3HAV1 ZCCHC10 ZCCHC7 ZDHHC20 ZEB2 ZFAND3 ZFC3H1 ZFR ZKSCAN1 ZMAT2 ZMYM2 ZNF267 ZNF438 ZNF609 ZNF638 ZNFX1 ZRANB2 ZSWIM6 ZWINT
